Paper: PMC9661320
Gene lists read by software from the paper's tables and supplementary files (Rummagene). Names were converted to human gene symbols, whatever the organism studied; row order is not kept.

Column: jad-89-jad220523.nxml--Inflammation; jad-89-jad220523.nxml--Inflammation_Marker
Caption: are positive vs negative for each of the three AD biomarkers are outlined in **Table 4**  Univariate analysis of significant differences in inflammation markers for participants with positive vs negative amyloid, tau and neurodegeneration status4E-BP1ADACCL11CCL19CCL23CCL25CCL3CCL4CD40CD5CD8ACDCP1CSF-1CST5CX3CL1CXCL1CXCL10CXCL11CXCL5CXCL6CXCL9DNERFGF-19FGF-5Flt3LHGFIL-10RBIL-12BIL-18R1IL-1bIL-2IL-6IL-8IL18LAP TGF-betaLIF-RMCP-1MCP-2MCP-4MMP-1MMP-10OPGPD-L1SCFTGF-alphaTNFBTNFRSF9TNFSF14TRAILTWEAKuPAVEGFA
Genes (43): ADA CCL11 CCL13 CCL19 CCL2 CCL23 CCL25 CCL3 CCL4 CCL8 CD274 CD40 CD5 CD8A CDCP1 CSF1 CST5 CX3CL1 CXCL1 CXCL10 CXCL11 CXCL5 CXCL6 CXCL9 DNER FGF19 HGF IL10RB IL12B IL18 IL2 IL6 KITLG LIFR LTA MMP10 TGFA TNFRSF11B TNFRSF9 TNFSF10 TNFSF12 TNFSF14 VEGFA
